Paper: PMC12107465
Gene lists read by software from the paper's tables and supplementary files (Rummagene). Names were converted to human gene symbols, whatever the organism studied; row order is not kept.

Column: v1.xml-Table_2-Unnamed_0
Genes (12): UBALD1 PCSK1N ANKRD9 LTF CPNE5 BCAM UPP1 ATP6V0C PNPLA2 RNF208 OTOF RASA4B
